Paper: PMC12839053
Source: Rummagene, which extracts columns of genes from supplementary tables. Genes are given as human symbols even where the study used another organism, and not in the table's order.

Column: cells-15-00142.nxml-Table_2-Gene
Genes (5): ATP1A1, GNAI2, GNB2, RHO, SCRIB

Column: cells-15-00142.nxml-Table_4-Gene
Genes (38): ACP1, BAG2, CAPN5, CAV1, CCT2, CCT3, CCT4, CCT6A, CCT7, CCT8, CD59, CDC37, DDX21, DNAJA1, DNAJA2, DNAJA3, DNAJC7, DSG2, EMD, GCDH, GNAI3, GPD2, HSP90AA1, HSP90AB1, HSPA1B, HSPA8, IMMT, PPP2R2A, PSMA3, PSMA5, RPS27, SLC25A3, TCP1, TUBA1B, TUBB, TUBB2A, TUBB6, U2AF1

Column: cells-15-00142.nxml-Table_6-Gene; cells-15-00142.nxml-Table_7-Gene
Genes (14): ATP1A1, CCT5, ERLIN2, GNAI2, GNB2, HSPD1, LYN, NRAS, PRKDC, SCRIB, SPTLC1, STIP1, STUB1, TUBB4B

Column: cells-15-00142.nxml-Table_8-Gene
Genes (6): GNAT1, GNAT2, GNB3, RDH11, RHO, RP2
